Paper: PMC5388866
Source: Rummagene, which extracts columns of genes from supplementary tables. Genes are given as human symbols even where the study used another organism, and not in the table's order.

Column: srep46156-s2.xls-S4-Supplemental_4_List_of_significant_upstream_regulators_and_target_molecules_in_virus_group
Caption: Supplementary Table 4 and 5
Genes (41): APP, BAX, BMP4, CBX5, CD40LG, CSF2, DOCK8, E2F1, EBI3, EIF2AK2, FADD, FOXA1, HGF, HNF1B, IFNA2, IFNAR1, IFNB1, IFNG, IFNL1, IL12A, IL1B, IL27, IRF1, IRF3, IRF5, IRF7, MAVS, MYC, PAF1, PRKAA1, PRKAA2, PRL, RIGI, SASH1, SRF, STAT1, STAT4, TGM2, TICAM1, TLR3, TLR9

Column: srep46156-s2.xls-S5-Supplemental_5_List_of_significant_upstream_regulators_and_target_molecules_in_miRNA_group
Caption: Supplementary Table 4 and 5
Genes (18): CSF2, E2F1, EIF2AK2, FADD, FOXO1, IFNA2, IFNB1, IFNG, IL5, IRF1, IRF7, KRAS, PRKAA1, PRKAA2, RARA, RIGI, STAT1, TLR3
